Paper: PMC5367368
Gene lists read by software from the paper's tables and supplementary files (Rummagene). Names were converted to human gene symbols, whatever the organism studied; row order is not kept.

Column: mmr-15-03-1243.nxml--Genes
Caption: The primer sets used for β-actin control, TLRs, MyD88 and TRAF-6 are listed in **Table II**  Sequences and parameters of reverse transcription-quantitative polymerase chain reactionTLR1TLR2TLR3TLR4TLR6TLR7TLR8TLR9TLR10MyD88TRAF6β-actin
Genes (10): TLR1 TLR10 TLR2 TLR3 TLR4 TLR6 TLR7 TLR8 TLR9 TRAF6
